Paper: PMC9953038
Gene lists read by software from the paper's tables and supplementary files (Rummagene). Names were converted to human gene symbols, whatever the organism studied; row order is not kept.

Column: hs9-7-e847-s001.docx-0-Genes
Genes (22): ACE2, ADAR, ANKRD26, ASXL1, BCOR, BCORL1, CALR, CASP3, CBL, CEBPA, CSF3R, CTLA4, CUX1, DDX41, DNMT3A, ETNK1, ETV6, EZH2, FLT3, GATA1, GATA2, IDH1

Column: hs9-7-e847-s001.docx-0-Genes_1
Genes (21): IDH2, IKZF1, IL3, IL6, JAK2, KDM6A, KIT, KRAS, LRBA, MPL, MYD88, NEDD8, NPM1, NRAS, PHF6, PIK3CD, PTEN, PTPN11, RAD21, RAG1, RUNX1

Column: hs9-7-e847-s001.docx-0-Genes_2
Genes (19): SAMD9, SAMD9L, SETBP1, SF3B1, SH2B3, SMC1A, SMC3, SRSF2, SRY, STAG2, STAT3, TERT, TET2, TNFRSF6B, TP53, U2AF1, UBA1, WT1, ZRSR2

Column: hs9-7-e847-s001.docx-7-Participants_1; hs9-7-e847-s001.docx-13-Progression_free_survival_whole_cohort
Genes (34): ASXL1, BCOR, BCORL1, CALR, CBL, CEBPA, CSF3R, CUX1, DNMT3A, ETNK1, EZH2, FLT3, GATA2, IDH1, IDH2, JAK2, KIT, KRAS, MPL, NPM1, NRAS, PHF6, PTPN11, RUNX1, SETBP1, SF3B1, SH2B3, SMC1A, SRSF2, STAG2, TET2, TP53, U2AF1, ZRSR2

Column: hs9-7-e847-s001.docx-8-Participants_1; hs9-7-e847-s001.docx-9-Participants_1; hs9-7-e847-s001.docx-10-Participants_1; hs9-7-e847-s001.docx-11-Participants_1
Genes (30): ASXL1, BCOR, BCORL1, CBL, CEBPA, CUX1, DNMT3A, ETNK1, EZH2, FLT3, IDH1, JAK2, KIT, KRAS, MPL, NPM1, NRAS, PHF6, PTPN11, RUNX1, SETBP1, SF3B1, SH2B3, SMC1A, SRSF2, STAG2, TET2, TP53, U2AF1, ZRSR2

Column: hs9-7-e847-s001.docx-14-Overall_survival_SIAD_patients
Genes (29): ASXL1, BCOR, BCORL1, CBL, CUX1, DNMT3A, ETNK1, EZH2, FLT3, IDH1, JAK2, KIT, KRAS, MPL, NPM1, NRAS, PHF6, PTPN11, RUNX1, SETBP1, SF3B1, SH2B3, SMC1A, SRSF2, STAG2, TET2, TP53, U2AF1, ZRSR2

Column: hs9-7-e847-s001.docx-15-Progression_free_survival_SIAD_patients_6
Genes (31): ASXL1, BCOR, BCORL1, CBL, CEBPA, CUX1, DNMT3A, ETNK1, EZH2, FLT3, HR, IDH1, JAK2, KIT, KRAS, MPL, NPM1, NRAS, PHF6, PTPN11, RUNX1, SETBP1, SF3B1, SH2B3, SMC1A, SRSF2, STAG2, TET2, TP53, U2AF1, ZRSR2
